Paper: PMC10524333
Source: Rummagene, which extracts columns of genes from supplementary tables. Genes are given as human symbols even where the study used another organism, and not in the table's order.

Column: v319.xml-TABLE_2-Gene
Genes (9): APOE, ATF4, GLIS3, IRF7, JUND, PPARG, TBX2, TP63, VAX2
